Paper: PMC5215044
Gene lists read by software from the paper's tables and supplementary files (Rummagene). Names were converted to human gene symbols, whatever the organism studied; row order is not kept.

Column: v2.xml-Table_1-Ortholog_Homolog
Genes (38): SMC2, SMC1A, NCAPD2, MSH5, SMC6, BRCA2, BRCA1, HUS1, MRE11, TRIP13, RAD50, NAA25, SMC4, SETDB1, RAD9A, NCAPD3, SPO11, FBXO47, PLK1, SETD2, HELQ, NCAPG2, CHEK2, ERCC4, KATNAL1, RTEL1, SMC5, MUS81, SLX4, RAD51C, MSH4, RAD1, CCNE1, SMC3, RPA1, ASPM, FANCD2, TIMELESS
